Paper: PMC8264660
Source: Rummagene, which extracts columns of genes from supplementary tables. Genes are given as human symbols even where the study used another organism, and not in the table's order.

Column: DataSheet_1.docx-0-Primer_sequence_5_3
Caption: relative quantification method (41). The primer pairs used in the experiments are listed in **Supplementary Table 1**  Click here for additional data file
Genes (10): CORO1C, EEF1G, ITGB5, MVP, PCM1, PTEN, RPS2, SERPINH1, SIRT1, STAT3
